Gene lists read by software from the paper's tables and supplementary files (Rummagene). Names were converted to human gene symbols, whatever the organism studied; row order is not kept.

Genes (11): TLR4, RGS5, ANGPT4, CELSR1, KITLG, FGF18, THEM4, LMTK3, RGS9BP, SACK1B, TMEM237
Column: cmar-12-6767.nxml--Gene_Symbol
Caption: We show 11 genes that were identified to be involved in signaling pathways in **Table 1**  The mRNA Expression of Genes with Significant Difference in ESCs That Being Involved in Signaling Pathways After 10 nM E2 TreatmentTLR4KITLGRGS5THEM4TMEM237RGS9BPLMTK3FAM83BCELSR1ANGPT4FGF18

Paper: PMC7414926
